Source: Rummagene, which extracts columns of genes from supplementary tables. Genes are given as human symbols even where the study used another organism, and not in the table's order.

Genes (85): IL1B, IL4, ADA, IL10, CSF1, CXCL5, AXIN1, GDNF, CCL2, CCL27, CCL20, CD274, IL9, IL10RA, CCL4, IL16, CCL25, CD6, CDCP1, IL33, FGF5, IFNG, STAMBP, TGFA, CCL28, TNFSF11, TSLP, CCL5, IL5, IL10RB, EIF4EBP1, IL15RA, CXCL1, TNFSF10, IL17C, IL2, CCL7, ARTN, IL18, TNFSF14, FGF19, TNFRSF11B, MIF, VEGFA, IL20RA, CD5, TNFSF12, LTA, CXCL8, HGF, IL24, TNF, LIF, CXCL9, CX3CL1, CCL23, IL12B, SULT1A1, CCL3, IL17A, S100A12, CCL19, IL18R1, DNER, FGF21, CXCL11, NGF, FGF23, FLT3LG, MMP1, KITLG, IL7, OSM, SLAMF1, IL13, IL1A, MMP10, TNFRSF9, CD40LG, CASP8, IL20, IL22RA1, CXCL10, CXCL6, IL2RB
Column: medi-104-e41359-s001.xlsx-Supplementary_Table_2-Unnamed_2

Genes (77): CCL8, CCL19, IL17C, CST5, CX3CL1, CXCL9, CCL23, NTF3, TNFSF12, TNFSF10, LTA, IL18, TGFA, CXCL11, OSM, TSLP, VEGFA, CCL27, LIF, IL12B, KITLG, TNF, IL2RB, TNFRSF11B, CD6, SLAMF1, CCL2, CDCP1, SULT1A1, CXCL10, FGF19, IL5, CSF1, NRTN, CCL5, CSF3, AXIN1, IL10RA, NGF, CCL7, IL10RB, IL9, TNFRSF9, CCL20, CXCL1, S100A12, CD40, MIF, CCL11, TNFSF11, IL20RA, ADA, DNER, CD274, IL6, IL10, CCL13, IL17A, CD244, IL7, CD5, CCL28, LIFR, TNFSF14, HGF, SIRT2, CCL25, MMP10, ARTN, IFNG, CXCL6, IL13, IL4, CCL4, IL22RA1, CXCL5, IL2
Column: medi-104-e41359-s001.xlsx-Supplementary_Table_4-Unnamed_1

Genes (9): CXCL11, CD6, DNER, SULT1A1, ADA, CCL4, CXCL10, IL12B, CXCL9
Column: medi-104-e41359-s001.xlsx-Supplementary_Table_5-Supplementary_Table_5_Discovery_of_positive_MR_analysis_results; medi-104-e41359-s001.xlsx-Supplementary_Table_6-Supplementary_Table_6_Level_Multiplicity_and_PRESSO_Testing; medi-104-e41359-s001.xlsx-Supplementary_Table_7-Supplementary_Table_7_Heterogeneity_test

Genes (8): DNER, ADA, CXCL9, CXCL11, SULT1A1, CXCL10, CCL4, CD6
Column: medi-104-e41359-s001.xlsx-Supplementary_Table_8-Supplementary_Table_8_Reverse_MR_analysis_results

Genes (76): IL22RA1, CXCL5, IL2, TNF, VEGFA, TNFRSF11B, SIRT2, TNFSF14, LIFR, KITLG, IL12B, IFNG, CD40, CSF3, CCL23, LTA, IL10, CD5, CCL28, AXIN1, CXCL6, TSLP, OSM, CCL19, CCL5, HGF, SULT1A1, IL4, IL9, LIF, CST5, NTF3, CCL8, CD6, TGFA, CX3CL1, CXCL1, IL6, S100A12, TNFSF10, CSF1, ADA, IL13, TNFSF11, CCL25, CCL7, NRTN, CCL4, CCL2, IL18, IL5, CCL11, IL2RB, ARTN, IL17C, SLAMF1, TNFSF12, CCL20, CXCL11, CXCL9, CD244, MIF, NGF, IL17A, TNFRSF9, CD274, CDCP1, IL7, IL10RB, CCL13, CCL27, CXCL10, MMP10, IL10RA, DNER, FGF19
Column: medi-104-e41359-s001.xlsx-Supplementary_Table_9-Unnamed_1

Genes (6): CCL4, CXCL6, CCL5, CCL28, IL20RA, IL18
Column: medi-104-e41359-s001.xlsx-Supplementary_Table_10-Supplementary_Table_10_Replication_MR_analysis_positive_results; medi-104-e41359-s001.xlsx-Supplemetary_Table_11-Supplementary_Table_11_Replication_level_pleiotropy_and_PRESSO_test

Genes (5): CCL5, IL18, CCL28, CXCL6, CCL4
Column: medi-104-e41359-s001.xlsx-Supplementary_Table_12-Supplementary_Table_12_Replication_heterogeneity_test; medi-104-e41359-s001.xlsx-Supplementary_Table_13-Supplementary_Table_13_Reverse_MR_analysis_results_of_replication

Paper: PMC11875618
